Paper: PMC8326446
Gene lists read by software from the paper's tables and supplementary files (Rummagene). Names were converted to human gene symbols, whatever the organism studied; row order is not kept.

Column: Table_1.DOCX-0-gene
Caption: were significantly associated with the prognosis of HCV-related early-stage cirrhosis patients (p < 0.05, **Supplementary Table 1**)  Click here for additional data file
Genes (156): PRLH, RBP5, CCL19, CETP, IL17C, PCSK2, IL10RA, CD3G, C5AR1, ESR1, AGTR1, TNFRSF13C, INS-IGF2, C3, RORA, OXTR, IL11RA, CXCL5, HSP90AA1, CGB5, BIRC5, SEMA4B, CCL2, SEMG2, CXCL2, SEMA3B, ROBO1, CSF3R, LYN, CD79A, CCL11, MARCO, RORC, TNFSF14, ACTG1, EGFR, TNFRSF10A, APOH, GLP1R, CXCR4, NFKBIB, PDK1, EGF, IL27, CCL16, OBP2A, AQP9, FABP9, HGF, TNFSF18, KIR2DS3, CLEC4M, PGRMC2, SHC1, SLURP1, HLA-C, HRG, OGFR, FGA, TNFRSF17, KNG1, IL1A, GNRH1, IL33R, GCGR, ENG, CDC42, SRC, IREB2, HNF4A, LEP, FOS, SCTR, DEFB128, RARA, AKT2, PROC, LEFTY1, SERPINA3, LILRB3, ACO1, SSTR2, SLIT2, BMP1, NR5A2, KLRC3, FCGR3B, NR2F1, NR1H3, RARB, IL17RA, IL9, IL17F, CCL18, ORM1, CAT, AZGP1, GDF10, RBP1, A2M, IRF7, CD244, SPP1, IGF2, GDF2, SLC22A17, TGFB1, RLN3, LECT2, PSME2, ORM2, LTBP3, ALB, JUND, S100A13, CCL3L1, JAG2, TINAGL1, NPY, NCR2, VTN, LTB4R, CGB2, UMODL1, NRG3, IL18, RELB, C5, TPT1, CD1E, THRB, LTBP4, PSMD6, SEMA6D, TNFRSF14, TMSB4X, GHR, IRF9, IL21R, JAG1, PAK6, NOD1, PMP2, PDF, AMELX, IFIH1, AR, GBP2, EIF2AK2, LEAP2, PTGER3, LCK, RXRB, PML, RARG, SAA2
